Paper: PMC6698049
Source: Rummagene, which extracts columns of genes from supplementary tables. Genes are given as human symbols even where the study used another organism, and not in the table's order.

Column: 12915_2019_687_MOESM4_ESM.xlsx-Sheet1-Unnamed_9
Caption: towards a comprehensive understanding of the molecular mechanism of butyrate-induced genome activities [39]. After 2**4**  Table S3. Summary of upregulated differentially expressed genes (DEGs) detected in rumen epithelial primary cells (REPC) before and after (24 h) butyrate treatment. (XLSX 131 kb)
Genes (849): UPK3A, CRYAB, RSPH14, SPAG4, SLC16A11, EPOR, CSDC2, CCDC158, CDS1, C12orf56, FGF22, SLC12A7, IGFBP3, CILP2, DNM1, GAL3ST3, SNED1, PMEL, INA, MYO3A, RTN4RL2, DPYSL4, GPBAR1, KRT15, MYH14, NCKAP5, FAM131C, ZPBP2, SCAMP5, SLC5A9, LRRC75A, SPOCK2, OTOP3, PCBP3, SERPINI1, CYP4F3, CXCL8, ROM1, TUBB4A, COL4A6, TMEM229B, TRIB3, METTL27, ODAD1, SYNPR, ZNF516, PITX3, ATP6V1C2, RAB40B, ABCA7, BSPRY, TMEM40, RAPGEFL1, S1PR1, MC1R, TMEM132C, ITPKA, S100A5, AP1M2, MGARP, ATP2B3, CDH15, KCNH3, ATL1, OSCAR, ENTPD3, LRRN3, CRTAC1, PDE6A, KIF26A, THEMIS2, CFD, GALNT6, KANK4, LOXL3, GALNT18, SLIT3, CRACR2B, ENO2, AZIN2, SUSD3, TMOD2, ALDH3B2, SGCA, PELI3, DPYSL5, MMP13, GNA15, TJP3, RAB3B, PPP1R16B, ACHE, ZNF296, IL34, ADRB3, PPEF1, TKTL1, ELF3, FGFR4, SLCO2A1, ENPP5, CAPN11, TBC1D10C, FSD1, CPT1B, RIIAD1, NOD2, SOD3, TNFRSF6B, NPTX1, CTRC, DAPL1, GATM, CES4A, GPC2, BCO1, NUPR1, CARNS1, TTC22, KLK4, FBXL16, MMP25, RADIL, MAPK8IP1, CT55, APOLD1, PGAP6, SLC29A4, PARM1, LGI4, CPNE7, AKAP4, AIFM3, GNAZ, CFAP100, WNK4, GUCY2C, NRSN2, ECEL1, HPCAL4, SHC2, NECAB3, PHOSPHO1, COL8A2, OLFM2, RSPH9, GM2A, TMEM255A, NMNAT2, C20orf96, ADRA1B, NXPH4, HLA-DMB, RTN4R, SLC6A3, PPM1J, CYP2S1, EFHC1, MYO1F, USP2, CEND1, NFE2L3, FGD3, GUCA1A, S100A1, C1QTNF2, COL6A3, S100A14, RASAL1, LY6G6C, SLC22A4, PPP4R4, CAPN14, ERN2, ST14, ISLR, TMEM278, ADGRL1, FAM171A2, NPW, ACRBP, FRMPD1, CD3D, ATP12A, CHST1, LMCD1, DMTN, FUT1, ZNF185, WDR17, SLC1A3, MCOLN3, FGFR3, NMRK2, TMEM139, TMEM63C, COX6B2, ANKEF1, ENHO, BCAM, PTPRU, TNNI3, PRKN, PAPLN, PPP1R36, SSBP4, GSTA2, CELF4, PLD3, SPOCD1, CCL2, SEMA3G, IGDCC4, ENTPD2, CASQ2, TM6SF2, FCER2, ISG15, SLC16A2, GPR20, CCDC88B, WNK2, CFB, GGT7, COL9A2, METTL23, GMFG, BAIAP3, RORC, CD200R1, KLC3, ISYNA1, CPE, SPN, INHBE, ARHGAP45, STMN3, PAQR5, KRT19, KCNT1, EFNA3, ECM1, PDE4C, NPR1, TMEM35A, KCNG2, TMEM54, RTN4RL1, RYR1, ARHGEF16, CBLC, SV2A, LPL, DHH, SLC12A8, C11orf16, MATN3, GARIN5A, IL21R, CD83, PRKCG, BARX1, CD8B, GNG4, GSTM3, SYT3, CUBN, CARMIL3, NFAM1, SLC43A3, HID1, CHRM4, SAMD14, SEMA4D, PDGFD, COX7A1, PLAC9, KCNS3, CXCL3, CALY, TMEM176A, DDO, LCK, CHST6, ADAMTS10, EPCAM, UROC1, HMCN1, CACNA1H, GPR143, NAPRT, CLMN, SULT4A1, CD248, CALHM3, EPS8L1, TTYH1, DNAI1, FGF19, SYN3, GSDMA, GIPR, SLC48A1, ADSS1, EFNA4, SCGB1C1, KCNJ10, TMEM130, SLC7A10, KCNQ2, EXOC3L1, SCNN1D, PDE2A, RGS11, LDHD, ABCA13, PTGS1, CDH17, RUNDC3A, AQP1, MPP2, PWWP2B, SLC30A3, ABCG4, TGM7, VWA7, HAPLN4, CRYBB1, EPAS1, STAT4, ATP1A3, CASQ1, IL20RA, HBM, ZAP70, OSBP2, CLCN2, ARHGEF19, CHGA, BCAS1, KANK3, KCNK17, NGFR, VWA3B, CCDC24, CRMP1, RAP1GAP, SGCE, FADS2, SPON2, MAPK11, TRIM46, THPO, PRRT3, HRH1, COCH, KCP, RPS6KA5, BST1, INSRR, TGM5, ATP2A3, DACT3, SLC2A11, MMP15, ASPHD2, MCF2L, CNTN2, RELL2, CLXN, DBP, SLC17A7, SDS, CEACAM20, ADGRD1, NIBAN1, COL5A3, OTULINL, EPHX1, CACNA2D2, FOXE1, TIAM1, SUN3, PADI3, GABRB3, PAX8, DACT2, NMB, SLC44A4, CAMKV, C1R, TGM2, CADM4, GPR162, ADORA2A, GIMAP4, STMN4, IRX6, GRB7, NTRK1, UPK3B, PRPH, ESRP2, CCDC78, GRIN3B, H1-0, RAB37, HTR1D, DNAH3, PNMA2, THY1, KCNAB1, RAB26, PRSS16, TMEM37, ANXA9, LRRN4CL, RAI2, ERBB3, PRDM1, AQP3, COL23A1, CACNA1S, ZNF608, TNFRSF9, REEP6, EXTL1, NAGS, CLEC3B, CA13, SLC45A1, SLC38A3, POU2F2, GPR146, ZFYVE28, PROB1, MAPT, ADORA1, NRAP, CDKN1C, KCNIP2, SYNGR3, NPAS1, RAB3IL1, CREB3L3, SEC14L4, ADGRB2, RET, CRLF1, SEZ6, SLC16A3, DAPK2, NXNL2, CAPS, CASZ1, MYBPC2, GRIFIN, FGGY, HSD17B14, TMEM59L, SH2D3C, NID1, TSPAN1, CNTFR, CLGN, MAST1, SLC26A7, SEMA4A, LGALS9, PADI2, CYP17A1, CLSTN3, LAMC3, NPB, ETNK2, CLCN4, BEX3, GRIN1, ANPEP, FGF11, GYPC, PLBD1, LMOD2, TMEM102, PKIA, LTC4S, NFE2, APBB1, ISL2, CNTNAP1, LAG3, KCNA6, JPH4, HRH3, AIG1, MMP17, LCTL, HES6, USH1C, CHRD, CRABP1, PGLYRP2, TNXB, SLC4A11, PAMR1, CHCHD6, FGD5, NSG1, UPK1B, KCNK15, KCNN1, B3GNT4, PHEX, GAS7, SLC6A16, FADS6, TLN2, ACBD7, DPEP3, GABBR1, SERPING1, MTUS1, ARHGAP6, SLC7A4, HCN2, SYNGR1, FIBIN, OTOG, KIRREL2, JAKMIP2, SRSF12, ELOVL3, FXYD1, CLDN4, HDAC11, ALOX5, MAMSTR, RAB33A, ATP8B3, PPP2R2B, RARRES2, SLC40A1, CHRNA3, TTC9B, DUSP26, CAPN12, ADAM11, IGSF8, STYXL1, FBP1, IBSP, GAMT, TLE2, KIF5C, DOCK8, MYCBPAP, OGN, ZCCHC12, TMEM86A, TMEM92, ADAM32, ATP1B2, ASS1, PTPRN, PDE9A, LRRC71, SYT11, LY6E, SLC7A7, HNF1B, ATCAY, CGNL1, ZNF385A, C5AR2, SYT5, PLXDC1, NPHS1, MXRA5, CD24, EPHX2, RBFOX3, MYH7B, TCP11L2, GHRHR, LYPD3, ACP3, DLGAP3, CD164L2, ANKRD24, TUBA8, PRSS35, NFASC, TXNIP, RASGRF1, LINGO1, AK7, TRPV2, NEB, TFR2, EPB41L3, S1PR5, MAGEE2, TMEM119, DGAT2, RND2, ABLIM2, THRA, GPR19, ABCA2, VWA5B2, MFAP2, GDPD2, TULP2, ARHGEF26, SEZ6L2, KIF5A, CIST1, CLSTN2, TCEA2, SLC22A31, COMP, ABI3BP, PGF, PODNL1, CXCR1, GRIN2C, MST1R, CAMSAP3, TRPS1, DOC2A, LAYN, SFTPC, LHB, VAT1L, PPP1R1B, CD74, PYGM, TMEM38A, SCN5A, ASIC1, ADAP2, COXFA4L2, RALGAPA2, SLC10A4, MAP2, NCF2, TESC, CORO6, GABRP, PCSK4, PODXL2, CERCAM, SNX10, PIANP, SLC60A1, RNF183, SUSD2, A2M, C3, FBXO2, NICOL1, B4GALNT1, ANKRD35, PLEKHB1, PKLR, ELAPOR1, SERPINF1, CLDN11, CRHR2, CDH4, CERS4, HAAO, TNNT1, SLC19A3, L1CAM, CD38, CCL17, HAPLN2, SFRP5, SCIN, SOSTDC1, B4GALNT4, SLC38A4, SLC27A3, STARD10, PTGIS, CALCRL, NIM1K, LGR6, FBXO44, CD3G, MYH15, ACTN3, SYN1, NANOG, QPRT, MMP16, KREMEN2, CAND2, CAPN5, SNAP91, VWA5A, SLC44A3, P2RX3, TNFRSF18, PLXND1, NIBAN3, SEMA6B, MESP2, JAM2, CCDC184, CMSS1, GPX3, ABCG1, STRA6, LYNX1, ABCB9, MADCAM1, CHRDL1, MATK, ASAP3, KIF19, TMEM176B, ARMCX1, C1S, UNC13A, AOC3, CRYM, ACSS1, FBP2, TMEM108, CIDEB, ITGA7, LY75, ALOX15B, JAK3, PKP1, ASB16, PAQR7, RNF128, BCAN, PTGDS, TMEM91, C2, WNT1, GNG7, ATG9B, PARVB, PRND, WDR86, NTF4, EPHB6, RAPGEF4, NHERF2, PCDH1, SEMA6C, TMEM190, METRN, TAGLN3, TCEA3, NEFH, EEF1A2, ALDOC, ABLIM3, SCG5, KIF1A, HS3ST6, RHPN1, CLEC2A, ARC, FOXN1, GPR4, IFI6, FOXA3, KCNAB3, CXCL2, RIMS3, VWF, ZKSCAN7, SMOC2, CAPN6, CTNNA2, KCNK12, CCDC42, APLP1, COL18A1, GLI1, NTRK2, RBP1, GLRB, DLX4, SCUBE1, AVIL, PLEKHG4, HECW1, RGS14, CAPSL, HSD11B1, GMPR, CMTM5, MAPK10, HPCA, SEL1L3, PROCA1, SFRP1, KNDC1, EPHA1, ESAM, APOE, SHBG, SORCS2, UNC13D, ACAP1, ITIH5, MBOAT2, CAMK2A, STRA8, FXYD7, P4HA3, C1orf116, SMIM1, PLLP, CPT1C, ARAP3, IGSF9, RASGRP2, CORO1A, ABAT, LGI3, TMEM151A, MAPK8IP2, CADM3, GJB6, KRT14, ARSA, C19orf67, CYRIA, PIK3CD, RNF112, C1QL1, PIP5KL1, KCNH2, ICAM5, GGT5, TXNDC16, KLF9, GGT1, TARS3, EMID1

Column: 12915_2019_687_MOESM5_ESM.xlsx-Sheet1-Unnamed_14
Caption: the molecular mechanism of butyrate-induced genome activities [39]. After 24-h treatment of REPC with **5**  Table S4. Summary of downregulated differentially expressed genes (DEGs) detected in rumen epithelial primary cells (REPC) before and after (24 h) butyrate treatment. (XLSX 70 kb)
Genes (310): AURKA, SYNCRIP, TOX, CDCA8, PIMREG, DBF4, MGME1, MAGOHB, HMGB1, PBK, CDC45, MCM2, MTBP, NMUR2, POLQ, GJB3, KIFC1, TYMS, QTRT2, XRCC2, GIMAP5, NCAPD3, RMI2, CDCA5, ACTC1, DTYMK, ASPM, SLC24A5, CENPL, CCDC86, KIF20A, BRCA1, STIL, MIS18A, POLH, GALE, CIT, KIF11, POLD1, FBL, CEP72, MCM5, G2E3, RBM19, CXCL11, CTHRC1, FANCD2, MELK, SNRPA1, MIS18BP1, DRC8, BRCA2, ESCO2, MCM3, ARHGEF39, TRIP13, NCAPG2, CENPW, SRSF7, ZC3H7B, EFS, NDC1, CEP135, HELLS, MRPL15, CDK1, WDR4, INCA1, CDKN3, ECHDC2, RAD18, FIGNL1, UHRF1, PMF1, PCLAF, GPR65, POLD3, HJURP, PRRX1, GPATCH4, DDX39A, CCNA2, DTL, CHEK2, CHAF1A, CENPS, PRR11, KIF23, FANCI, GPN3, NUDT1, CDC25B, RRM2, HMGB3, CRELD2, SRM, TRAIP, BRIP1, CENPA, KATNAL2, BUB1, ASF1B, HDGF, FEN1, FCMR, GAS2L3, MCM7, CCDC18, SYCE2, NIP7, RUMY1, MND1, FIRRM, NEMP1, IL17D, MMS22L, TROAP, UBE2C, BIRC5, LIN9, DDIAS, FAR2, KIF24, TACSTD2, CDCA3, FAIM, OGG1, CLSPN, CENPF, PLK1, ZNF829, ATP4B, CGAS, KIF18A, WDR90, N4BP2, PTTG1, CEP55, MTHFD1, TOP2A, MASTL, LRR1, HMMR, E2F8, MFSD2A, CTH, TNFRSF12A, GTSE1, CIP2A, CCNB2, NCAPG, NDUFAF5, H2AC11, PFAS, WDR77, MYH11, H2AZ1, DNAJC9, LAT, GINS4, ERCC6L, FOSL1, KIF4A, GTF3C2, SKA1, RTTN, GNL3, TOPBP1, POLA2, PALB2, RRP12, POLE, ESPL1, NEIL3, MYBL2, AURKB, E2F1, LSM3, HMGB2, ACTA1, RACGAP1, NCAPH, CDC20, GINS2, MPDU1, KIF18B, ECT2, PCNA, RAD54B, MRPS7, DLGAP5, SPC25, DUS3L, FOXM1, PLK4, CENPK, CCDC150, SPAG5, TONSL, GEN1, CHD3, RFC4, MT2A, SMC4, YOD1, NUP35, GINS3, GAR1, CKS2, RAD54L, CENPU, ESM1, FBXO5, PSMC3IP, RECQL4, GMNN, CENPQ, MYBL1, PTRHD1, HASPIN, CENPT, CDC6, BARD1, CCNF, TOE1, NR4A3, KNSTRN, MXD1, SMC1A, IRAG1, EVI2A, SRSF3, POLE2, CPAP, FST, NEK2, SPDL1, PITHD1, SGO2, CENPH, CDT1, FANCG, PHF19, TICRR, SACK1D, SUV39H1, NUF2, ETV1, MAD2L1, LMNB1, BUB1B, DEPDC1, ANLN, CKS1B, RBBP9, ACAD9, OIP5, H2BC3, SKA3, KIF20B, CCDC12, TPX2, DKC1, CENPE, KIF22, CXCL9, HMGN2, TGFB1I1, SGO1, TACC3, NDC80, IQGAP3, SMC2, PRC1, CENPN, RFC3, GINS1, MCM10, VRK1, RAD51, CENPM, TTK, SHCBP1, DIAPH3, CCNB1, DGKH, CENPO, DSCC1, NEXN, ATAD5, UTP20, DNA2, GTF2IRD2, NUSAP1, KNTC1, WNT2, MCM8, CKAP2L, NPM1, SPC24, PARPBP, MTFR2, ORC1, DSN1, KIF15, KIF2C, CHTF18, EXO1, BLM, ZWINT
